Paper: PMC5724358
Gene lists read by software from the paper's tables and supplementary files (Rummagene). Names were converted to human gene symbols, whatever the organism studied; row order is not kept.

Column: fphys-08-01009.nxml--Proteins
Caption: of the area under the curve (AUC), sensitivity and specificity. Figures 4B,C and Table **2**  ROC analysis of individual biomarkers and combined diagnostic modelGP73HPXMMROPNATIIIAPO-CIIMMR+ATIII
Genes (6): APOC2, GOLM1, HPX, MRC1, SERPINC1, SPP1
